Paper: PMC10860463
Gene lists read by software from the paper's tables and supplementary files (Rummagene). Names were converted to human gene symbols, whatever the organism studied; row order is not kept.

Column: TEMI_A_2309985_SM1341.docx-0-Antibody
Genes (11): TNFRSF9, CD44, SELL, IL2, TNF, CD4, CD38, TNFRSF4, CXCR5, ICOS, CD19
